Paper: PMC3907043
Gene lists read by software from the paper's tables and supplementary files (Rummagene). Names were converted to human gene symbols, whatever the organism studied; row order is not kept.

Column: 1471-2164-14-703-S1.xlsx-GPCR_Variation-Unnamed_5
Caption: Over **1**  Additional file 1: Table S1 All SNPs identified by this survey  Click here for file
Genes (341): P2RY11, OXTR, PTH1R, P2RY2, GPR101, GRM2, GRM6, VIPR1, MTNR1B, FFAR2, HTR6, GCGR, CCR4, LPAR6, GPR78, GPR84, GPR65, ADGRB1, CXCR5, CCRL2, FZD8, GPR149, CXCR4, RXFP3, GPR119, CELSR3, FZD7, F2RL3, HCRTR2, ADGRL2, HRH1, P2RY12, ADRA1B, ADGRG5, FZD1, GPR83, SSTR1, NTSR2, CCR1, CX3CR1, GPR137, ACKR5, CCKAR, NPY5R, FZD2, GPR37L1, GPR151, FSHR, C5AR2, GPR135, TAAR5, CCKBR, CELSR1, ADGRE2, TAS1R3, CCR7, ADGRD2, HCAR1, EDNRA, SCTR, FZD3, F2R, CALCR, ADGRG3, MLNR, MRGPRG, S1PR3, LGR5, LPAR5, VIPR2, ADRB2, GPR50, GRM8, GPR15, KISS1R, CHRM4, LTB4R, P2RY10, ADCYAP1R1, SSTR5, CMKLR2, GPR55, GNRHR, MRGPRX3, GPR45, LHCGR, UTS2R, GPR21, HRH2, GPR183, HTR2A, GPR82, ADGRF5, ADGRF3, BDKRB2, ADGRA2, NMUR2, ADORA3, XCR1, TACR3, MRGPRD, ADRB3, LTB4R2, GRM7, ADGRB3, C5AR1, GPR34, GPBAR1, CCR3, GABBR2, GRM3, GPR141, CCR9, GPR160, PTGER1, TAAR2, MC4R, GPR152, P2RY1, PTAFR, TAS1R1, GPR6, CRHR2, TAAR6, OPRL1, ADGRG7, MRGPRX1, DRD1, NPSR1, ADRA2A, GPR142, LPAR3, S1PR5, CNR2, P2RY14, CHRM5, PTH2R, BRS3, ADGRF4, GPR107, OPRM1, PROKR1, GPR176, HTR1A, ADGRE3, PROKR2, GPR179, GPRC6A, SUCNR1, FFAR1, GALR1, CALCRL, ADGRL4, ADORA2A, GPR19, GPRC5B, CXCR6, GPR42, PTGER4, GRPR, GABBR1, GPR63, PTGER2, NPFFR1, GPR32, MC1R, C3AR1, HTR4, ADGRL3, PRLHR, ADGRA3, ACKR3, ADGRG2, TRHR, AVPR1A, CHRM2, AGTR1, AVPR1B, DRD5, GPR153, GRM5, GPR22, HTR5A, OPRD1, ADRA1D, OR51E1, ADORA2B, GPRC5A, HTR1E, FPR3, GPR171, GPR37, CNR1, MRGPRF, CRHR1, RXFP2, BDKRB1, FZD9, CASR, GPR3, HTR1D, FPR2, PTGDR2, NPFFR2, LGR4, F2RL2, GRM1, ADGRV1, GPR174, GPR158, OXER1, GHSR, GPR148, NMBR, CCR10, GPR173, GPR4, P2RY6, ADGRE1, LPAR2, MC2R, FFAR3, GLP1R, GPR146, GPR85, MAS1, GPR156, GPR75, OXGR1, GPRC5D, OPN5, GPR52, MRGPRX2, HRH4, FZD5, NTSR1, PTGIR, P2RY4, HTR1F, NPBWR2, MCHR1, PTGER3, TSHR, MCHR2, SSTR3, GPR31, HCAR3, EDNRB, TPRA1, ADGRA1, CYSLTR1, GPR26, HTR1B, RXFP1, TAS1R2, MC5R, HTR2B, GLP2R, ADGRB2, ADGRG6, ADGRL1, DRD3, SMO, PTGFR, QRFPR, AVPR2, CXCR2, FPR1, ADGRG4, TAAR9, FZD4, LPAR4, GPR157, NPY1R, CELSR2, ADGRG1, GPR62, TACR1, CCR8, HRH3, CCR2, NPBWR1, GPER1, GPR18, CYSLTR2, FZD10, ADORA1, GPR68, SSTR2, ADGRD1, CCR6, GPR143, MRGPRX4, RXFP4, CHRM3, DRD4, PTGDR, LPAR1, APLNR, HCRTR1, MC3R, AGTR2, ADGRF1, NPY2R, CXCR3, DRD2, GPR17, GPR20, MAS1L, F2RL1, TACR2, GPR161, OPN3, ADRA1A, GPR88, TBXA2R, TAAR1, MRGPRE, GPR12, SSTR4, CHRM1, S1PR4, GALR2, MTNR1A, GPR87, GPR61, CMKLR1, CCR5, FZD6, GPR132, GRM4, OPRK1, FFAR4, GPR25, GPR139, GHRHR, GPR162, S1PR2, S1PR1, GIPR, GALR3

Column: 1471-2164-14-703-S4.xlsx-Sheet1-Unnamed_0
Caption: the same gene and protein secondary structure domain as “common” macaque variation (Additional file **4**)  Additional file 4: Table S2Common variation in human and macaque within a secondary structure domain  Click here for file
Genes (94): CALCRL, ADGRG3, OPN3, CYSLTR2, GPRC6A, ADGRF5, LPAR1, ADGRB1, ADGRD2, FFAR4, PTH1R, LPAR5, SSTR3, MRGPRX3, TAS1R3, ADGRG7, CELSR3, ADGRF1, C3AR1, LTB4R, NPSR1, P2RY1, TAS1R2, FSHR, HCRTR2, GPRC5D, ADGRL1, CHRM5, CCR8, ADGRA2, EDNRB, FZD6, HRH4, OXTR, GPR37L1, FZD1, ADGRD1, GRM7, GPR78, GPR88, ADGRA1, MC5R, NPFFR1, NMBR, CCRL2, GPR158, FFAR1, MTNR1B, MRGPRX1, HTR2A, MRGPRX4, NPBWR1, ADGRV1, HTR2B, LGR5, BDKRB2, PTGDR2, PTH2R, HRH1, SMO, ADGRF4, GPR63, OXER1, HTR1A, HTR1E, ACKR5, CHRM3, UTS2R, SSTR4, FZD7, PTAFR, NTSR2, GPR153, SCTR, GRM2, PTGER1, MRGPRG, GPR156, OPRM1, GPR146, VIPR1, NMUR2, GPR152, P2RY4, TACR2, ADRA1A, GALR2, GPR19, GALR3, GPRC5A, P2RY2, DRD5, PTGDR, ADRA2C

Column: 1471-2164-14-703.pdf-2-Unnamed_4
Genes (9): MRGPRX3, HTR5A, VIPR2, CELSR2, TAS1R1, ADGRL2, CELSR1, GRM5, GHRHR

Column: 1471-2164-14-703.pdf-5-Unnamed_0
Genes (9): PTGDR2, MRGPRX3, GPR153, FZD6, ADGRV1, GPR78, GPR156, GPR19, GPR146

Column: 1471-2164-14-703.pdf-7-Unnamed_0
Genes (5): P2RY4, GPR78, HTR1E, MRGPRX1, DRD5
